Source: Rummagene, which extracts columns of genes from supplementary tables. Genes are given as human symbols even where the study used another organism, and not in the table's order.

Genes (1249): MSN, DBR1, DDX21, CSNK1E, SSB, USP42, TMPO, TBCA, SRPK1, IDH2, RPS2, EWSR1, SAP18, ABT1, ZNF579, SEC61B, PPIE, KHSRP, PRPF38A, PTCD1, MFAP1, RPS26, FDPS, DSP, TAGLN2, RCC2, SCAF4, TXN, WBP11, PATL1, ZFP36L2, RC3H2, DHX16, ENSA, WDR6, KHDRBS1, F11R, BOP1, PURB, CAST, MSI1, ARHGEF2, DDX51, CGN, DYNC1LI1, RPL36, RWDD4, RBM14-RBM4, LMNA, MKRN3, PTRH1, RPL3, BTF3, FKBP4, KMT2C, SUPT6H, ZC3H13, RPS13, SNRPD1, MRPL45, PHF10, DDX28, CELF1, CALD1, RSL1D1, LARP4, PRPF31, RACK1, TAGLN, RAVER2, SMG1, CELF2, APOBEC3F, GRWD1, NELFE, SAP30BP, CNOT1, TACO1, PARN, RTF1, UBAP2L, POU5F1, CFAP20, PWP2, ALDH7A1, SF3A2, ERI3, RBM28, BRD2, DUS3L, P2RX7, HNRNPD, TRIM28, SRSF6, RPL8, NOA1, G3BP2, IBA57, ARCN1, IFI16, MRPL15, MAK16, PSMA4, DUSP14, RPS27L, HNRNPC, RBMS2, RSRC2, HSPA9, GRN, TRMT6, GSPT1, MEPCE, EDF1, SRP54, PSPC1, ZCCHC17, METAP2, GTPBP1, HEATR6, SMNDC1, RALY, BCCIP, SUPT16H, UTP11, FASTKD2, ADARB2, SAFB, TSNAX, NAA50, LRRC47, MRPL57, ZC3H15, USO1, PNO1, DCTN2, RBM4B, CPEB3, CFAP65, RPL38, DDX17, LGALS1, FASTKD5, RPRD1B, SPEN, NKRF, MRPS31, AFP, RBMS3, SLIRP, TAF15, MRPS26, DLAT, PUM1, PKN2, LSM14A, AHNAK, FAM50A, RPS19, RPS27, DDX47, FMR1, ZC3H11A, UTP4, CSRP1, LTA4H, CTTN, HELZ2, BMS1, RARS2, RIDA, EIF2S1, SF3A1, DNAJC2, ZCCHC7, SRSF9, SRSF4, TLN1, RPL27, GSPT2, PCBP2, RBM33, YTHDC2, CPNE3, ROCK2, MTERF1, TKT, SLTM, SPTBN1, HLTF, EIF4ENIF1, CHTOP, FASTKD3, MRPL34, CHCHD3, SRSF10, PFN1, HSPA1B, SPTBN5, SUB1, PRR3, RBM38, TNPO1, RSL24D1, RRS1, HNRNPA0, EPB41L2, TFAM, CPEB2, PCNP, DIMT1, IPO4, PTDSS1, CCT3, DDX19A, NOL8, MTO1, YWHAZ, CAVIN1, REPIN1, CSTF3, FAM32A, AATF, CALR, NDRG2, FASN, R3HDM2, GPATCH4, KDM5A, MRPL4, SLC16A3, METTL16, SF3A3, MAP4, RPL32, ZNF598, NOLC1, STXBP1, GNE, SRBD1, BAZ1B, SCG3, RPL7L1, SORBS1, UPF1, RBBP6, NOP2, XRN2, XRCC6, RPS12, RPL18A, BZW1, GNL3, HLA-A, MRPS23, NME1, DDX43, HNRNPR, FYTTD1, PABPC1, AQR, MAGOH, TXNDC5, RPL14, RBM45, EIF3A, A1CF, ZCCHC8, CCT2, DDX55, PURA, GNL3L, RPL11, DHX8, APOB, NAF1, DYNC2H1, LIN28B, GTF2E2, SCAMP3, SUCLG1, PPID, XRN1, FARSA, MGST1, DHCR7, STX7, SPATS2, MRPL16, RTCA, BUD13, PUF60, PSMD4, ELAVL1, GDI2, SRSF7, TRAP1, LYAR, MEX3B, HSPB1, MYH14, PRMT1, FUBP1, AFF4, GGCT, SRRM2, YBX1, PRDX3, CHGA, SUGP1, PKM, HERC5, RAN, PYM1, SRPRB, VCP, GMPR2, ZNF622, MECP2, NOC2L, BZW2, DDX42, TMA7, KPNA2, MTDH, THRAP3, PRPF8, PLA2G1B, GEMIN5, POLRMT, YARS2, ENO1, AFDN, MRPS14, CNN3, RRP8, EIF5B, COL14A1, DDX6, EXOSC9, HNRNPUL2, NOL6, PELP1, TFB1M, MRPS18C, CPSF4, PDAP1, MRM3, G3BP1, NOL7, GRB2, TCP1, NSA2, MRPL9, RPL7A, ALDH18A1, CRNKL1, SRRM1, CARHSP1, EEF1G, PRPF6, WDR46, EEF1A1, CSTB, RBM34, EIF4G3, MYO5A, HSPA1A, PPP1R10, SDAD1, CPEB4, URB1, RPS14, RPL13, SYNCRIP, HSP90AA1, BAG4, ACO1, TOP2A, ARPC1B, SEC31A, TNRC6B, CYCS, CHD2, SF3B2, RBM26, TFRC, MRPL40, TCERG1, ZC3HAV1, ZFP36L1, GOLGB1, RPS15A, HNRNPA2B1, UTP18, GFM1, ALKBH5, HNRNPU, CEBPZ, PABPC1L, ZC3H7A, TECR, PDIA4, OASL, CSE1L, MRPS11, RNPS1, CCAR1, MTIF2, LARP4B, NSUN2, EPPK1, TARDBP, TRMT2A, MRPS18A, LIMA1, EIF2D, SNTB2, DAP3, NSRP1, FNDC3A, SRPRA, MBNL2, MATR3, SYNE2, VIRMA, REXO4, RRP1B, BLTP2, DDX18, RPS16, FKBP2, GAS2, DNAJB12, NFX1, SEC61A1, NPM3, MRPL32, FASTKD1, UCHL5, DDX27, DAZAP1, HNRNPH3, ELAVL3, DUSP9, MOV10, PES1, RIMS1, LSM1, RBMS1, ZC3H18, RPSA, HNRNPH1, NDUFV3, SNRPD2, UBFD1, MAT1A, HNRNPA3, DYNC1H1, EFTUD2, JUN, DLD, API5, RPS28, TRMT10C, TIAL1, IDH1, SPTAN1, DHX36, STK10, ZC3H7B, MMAA, RPLP2, HDAC2, PSIP1, PNISR, UBE2L3, ASCC3, PNN, MPHOSPH10, MTPAP, WDR75, DHX29, USP10, SCAF8, FARSB, FTSJ3, FLNB, NOC4L, TBL2, HNRNPL, FSCN1, PRKRA, ILF3, EXOSC2, HNRNPCL1, EBNA1BP2, FXR2, RPS6, KHDRBS3, OTUD4, DDX3X, EDC4, RBMXL1, ZCCHC3, HADHB, MRPL10, GANAB, YTHDF1, RBM6, EEF2, PTMA, LUC7L3, CNOT9, SRSF3, RPP25, AGO3, NONO, RPL37, YWHAE, SNRPG, LRP1, UTP15, MDH2, EIF1, EZR, CMSS1, LAMA2, ZNF638, SSBP1, PURG, EIF2AK2, POLR2B, NIFK, EIF3B, TES, ZFC3H1, EXOSC6, THUMPD1, YWHAB, PCBP3, FASTKD4, TEFM, RBM10, SLBP, RANBP2, RPL23, WDR36, HSD17B10, EIF4A3, GSTP1, TRIM25, SURF6, ERAL1, NOP16, CDK13, CCDC47, CDKN2A, DNTTIP2, FAM133B, RBM7, ATXN2L, COPB1, SUGP2, UTP20, PPP1CC, APOBEC3B, SAMD4A, PTCD3, MRPL20, CADM1, RBM15B, CAT, TRUB1, MYEF2, EML4, ATP2A2, PRKDC, SART3, HNRNPK, PDIA2, SCAMP2, GIGYF2, PARP1, EIF5, MDC1, DBT, NIP7, MRPS35, BYSL, RPL28, RPS24, SNRPF, EMG1, ZNF207, ZCRB1, STRBP, CIRBP, UTP14A, SART1, RPS10, BCLAF1, STAU1, DDX1, MRPS24, SNRPB, HELZ, MAZ, CFL1, CKAP4, RPS18, CDC5L, MYH9, RCC1L, FIP1L1, CLNS1A, ZNF385A, PAICS, ACAA2, PIN4, SREK1, MRPL28, EIF3E, PARK7, MANF, TRMT10A, SPATS2L, RRBP1, SNU13, EIF4G1, IMP3, HADH, SRSF11, FAM120A, RPL19, HSP90B1, TOP1, HMGB1, XIRP1, PEF1, HNRNPA1, NLRP11, TSFM, DDX23, RPL6, LUC7L, U2SURP, MARF1, NOL11, AKAP17A, DDX46, SF3B1, ILF2, RPL35A, MRPL39, PGRMC1, NSUN5, TRMT1, HSPE1, RBBP5, POP1, RPL7, PPHLN1, RPL4, LSM2, RPF2, LRRC59, YBX3, HEATR1, SNW1, UBE2N, CAND1, RBMX, CLASP2, RPS25, ZFR, HNRNPM, PDCD11, KPNB1, FBN1, SNRNP40, TIA1, NQO1, HDLBP, BICC1, POLR2A, UBAP2, NVL, MACF1, NAP1L4, CNBP, CHCHD1, CHD3, RPS21, SAMD4B, R3HDM1, RPL24, SNRPA, ANP32A, TNS1, EIF3H, DUT, ELAC2, SLC3A2, RPS3A, SON, FKBP3, DDX39A, GRSF1, PNPT1, MRPS5, RPLP0, HSPD1, RPS15, DDX41, IGF2BP3, TPT1, PTPN12, LDHA, SSRP1, IFIT2, MCAT, RBM22, CSTF1, DDX49, SUPT5H, SEC62, S100A16, AGO2, EIF4A2, SRPK2, RTN4, RBM19, CAPRIN1, TPX2, ERP29, DCN, TSLIG3A, ACTN4, RPL30, HUWE1, ZCCHC24, HMGN5, NMT1, IGF2BP1, HNRNPAB, CCAR2, NTPCR, LARP1, DNM1, OLA1, CNOT12, CLTC, DRC9, ARL6IP4, NAT10, NHP2, MAGOHB, ZC3H8, NOM1, DDX52, MBNL3, SF3B6, MRPL11, POLDIP3, NOP58, KRI1, PAWR, TDRD3, MYBBP1A, EIF4E2, DHX33, DIDO1, NKTR, ADAR, LGALS3, PABPC4, PAFAH1B3, APEH, P4HB, RPL15, MRTO4, RC3H1, MRPS15, RRP9, ESF1, RPL27A, RPL12, DDX24, SRP19, MRPL51, NCBP3, BUD23, EIF4A1, ETF1, SELENOH, MRM1, MYO18A, SNRPD3, IPO5, AHCYL2, COPG1, TMED10, RPL18, DHX57, HOXB6, AGO1, PPRC1, PAIP1, RPL36A, PHF6, KCTD12, MRPS7, MRPL37, RPL31, PSMC2, HTATSF1, PRP4K, ZNF768, SNRPC, RPL26, ATP1A1, MRPS9, CDC40, KRT18, NSF, LSM3, SUMO1, DDX5, MAPT, YAP1, RBM39, EIF3D, UBA1, UBQLN1, LSM6, LASP1, MRPL21, S100A4, PPIA, RP9, EIF2S2, TRA2A, SRP68, PTPN1, PDCD6IP, HMGB2, ASS1, RPS7, SAMSN1, MAT2A, PARP12, RPS9, DBI, RALYL, RBM25, FBL, MAP3K20, SCAF11, NOP56, DDX31, RBFOX2, CS, ARF1, SARNP, MSI2, MRPL22, CORO1A, NSFL1C, SLC25A48, DYNC1I2, DHX15, CRKL, DNAJA1, SRSF5, IGF2BP2, RBM4, DNAJC1, EIF4E, ELOF1, SPOUT1, GTPBP4, DDX60L, PC, CNDP2, CD44, ADD3, SMC1A, RRP12, EIF3J, FKBP1A, NOP9, SRSF12, ZYX, DEK, PCDH20, KRR1, DDX39B, DMGDH, NUCKS1, ZC3H10, DST, RPL37A, MRPL3, DHX9, USP36, XRCC5, HNRNPA1L2, DNAJC21, PPIB, RPS27A, SORBS2, EPS8L3, MRPS12, HIBADH, DDX10, NOP53, NKAP, RIF1, SNIP1, NOSIP, CACYBP, NUCLEOLIN, EIF4H, SECISBP2L, CNN1, HDGF, ALDOA, GLRX3, DBNL, NDUFS6, HMGB3, HMGN2, DHX30, ANP32B, UTP3, FAM120C, TPR, NUSAP1, ADARB1, RBM5, ACAT1, CANX, CXXC5, ERH, SRP14, CDC42EP4, RDX, MEX3D, PRKAR2A, RPGR, ADK, C4BPA, VIL1, PHF3, CSTF2, MRPL24, FAU, RPS8, RPL29, PHGDH, ALG13, ISY1, FNDC3B, MKRN2, TRA2B, PTCD2, SYNE1, RPL23A, PRPF38B, PCSK9, DHX34, KIF1C, EIF5A, DHX38, UBTF, YBX2, DUSP11, MRPL43, LUC7L2, PABPN1, TMA16, ESRP2, RBPMS, MRPL13, FN1, EXOSC10, RPL22, PUS7, RPS23, RAVER1, HNRNPDL, MEX3C, ZC3H14, ADD1, SUCO, ST13, HNRNPF, ANXA11, LSM14B, PEBP1, TMEM263, PATZ1, NAA15, FBRSL1, RPS5, HNRNPLL, RPL10A, MARK2, HSP90AB1, TNRC6A, IMMT, EIF4G2, SRP72, CCT6A, LBR, STX18, FUBP3, GOLGA4, CASC3, SRRT, HARS2, MRPL19, MRPL2, MRPS21, GCN1, EIF3I, RBM24, TRNAU1AP, FADS2, PTBP2, DDX50, RNH1, SBDS, CWC15, RBM42, SAFB2, PRRC2C, SEC23IP, CISD1, DDX56, NDRG1, RPL35, CRYAB, ATXN2, RPN1, RPL10, OGN, APEX1, PSMC1, PPAN, CDK11B, LDHB, RBM47, ANKRD17, TFB2M, HSPA5, IREB2, SNRNP70, NCOA5, TRMT1L, SRSF2, URB2, NMD3, TRUB2, PPIG, MRPS10, UBE2M, CTNND1, PTBP1, RRP7A, SFPQ, MTHFD1, ANKHD1, FXR1, SPAG9, CNN2, EIF3L, GP2, SYF2, FEN1, ZNF326, PCBP4, NDRG4, CSTF2T, TCF20, SUMO2, RPRD2, PDLIM5, SSR1, NCBP2, ELAVL2, UBE2O, MRPS28, QKI, LIN7C, GTF2F1, ALDOC, GPR161, EIF1B, CPLX2, SEC63, WDR43, PPIF, UBC, RPL5, PUS1, FUS, PCBP1, NXF1, HNRNPUL1, RPS20, SERPINH1, EBP, RBMX2, LAS1L, MTHFSD, EPB41, BRIX1, APOBEC3C, MRPL42, GNL2, AIMP1, ANK3, YWHAG, CLK3, TWF2, AKAP8L, RPS17, RRP36, MAPRE1, LARP7, RPS3, CCT4, ACO2, BASP1, CDV3, CPSF7, RBM12B, SRSF8, SNRNP200, AKAP1, MDH1, KYAT3, S100A9, TMSB4X, LEPR, GTPBP10, PPIL4, DDX54, RBM12, EIF4B, NOVA2, ROR2, MRPL1, ABCF1, ZNF106, PMS1, WDR3, SLC25A5, UNK, RNF10, SND1, ACIN1, MKRN1, TRIP6, POP7, U2AF2, MAP1B, CNOT4, ANXA2, SERBP1, NCBP1, SF3B4, ABCE1, GOT2, RBM3, CHERP, DCAF13, AKAP8, TBL3, ZFP36, PRDX1, SLC25A11, TUFM, PUM2, RPS4X, VIM, SRFBP1, CHMP4B, DKC1, GAR1, TCEA1, TPD52L2, RBM23, NOVA1, SNRPA1, SF1, RPS11, DARS2, HNRNPH2, NPM1, EIF3G, WDR33, SNTB1, SUPV3L1, CSDE1, ANXA7, RTCB, TCOF1, ZMAT3, LRPPRC, HOOK1, STRAP, DROSHA, SRSF1, PRPF3, MAP2, UBE2I, PHF5A, RBM14, RPP30, RBM15, LSM4, DIAPH1, ARHGEF1, DCLRE1C, PUM3, NUDT21, MBNL1, PDIA3, ZNFX1, KTN1, RPUSD4, HMGA1, ZRANB2, MRPL44, PSMB1, UPF3B, NUFIP2, PLEC, TRIM56, PA2G4, LARP1B, ALYREF, DZIP3, RPF1, BST2, HSPA8
Column: Table1.XLSX-S13-Supplementary_Table_13_DEMETER_score_of_1255_RNA-binding_proteins_in_42_colon_cancer_cell_lines; Table1.XLSX-S14-Supplementary_Table_14_DEMETER_score_of_1255_RNA-binding_proteins_in_3_rectal_cancer_cell_lines
Caption: Click here for additional data file

Genes (1341): ROCK2, NQO1, HIBADH, MDH1, SPEN, HADH, CYCS, APOBEC3B, HNRNPH2, MRPL39, RPL27, METAP2, C14orf93, DSP, CRKL, PPP1R10, NOP16, TLN1, CFL1, USP36, KCTD12, LRPPRC, LDHA, UTP20, HNRNPU, MRPL22, HNRNPA0, POP7, UTP23, CDC5L, RBM42, NAT10, NHP2, F11R, MRPS14, RPUSD4, LSM6, MKRN1, SON, HMGN2, TMED10, NVL, RALYL, MYBBP1A, FBN1, SEC63, HLA-A, NME1, RPL28, FDPS, CACTIN, CIRBP, C11orf68, PDAP1, SMC1A, ERP29, NSUN2, VIM, PARP12, PRPF3, SUMO1, SNIP1, QKI, FKBP1A, PGRMC1, UBTF, FUS, C4BPA, CCDC137, FKBP3, SBDS, ALDH7A1, SRPRA, CMSS1, AGO3, PTCD2, BAG4, CFAP65, SUGP1, PHF5A, RPL5, MRM1, DHX8, TRIM56, RALY, C19orf47, CACYBP, RRBP1, SRBD1, MOV10, SYNCRIP, CFAP20, ZC3H7B, PDIA3, SLC16A3, CCAR2, ZNF346, PFN1, EZR, PMS1, EIF3I, CSE1L, APEH, IFI16, CNBP, MRPL3, PRDX3, DHX33, SEC31A, DRC9, MRPL45, SRSF12, ANK3, MEX3C, SRSF10, DDX55, FKBP4, RC3H2, TMEM263, NLRP11, EIF4A2, YBX2, CC2D1B, CELF1, SRSF11, SYNE2, WDR75, SFPQ, RRP36, BZW2, CHCHD1, YARS1, NOP2, TFB1M, UBE2O, ENO1, PABPC1L, EDF1, FAM133B, EXOSC2, FSAF1, BYSL, ZMAT3, HERC5, DAZAP1, CNOT4, CSTF2T, CDV3, RBM47, PTBP3, ANP32B, CSDE1, THRAP3, ZNF622, GOLGB1, SRP68, APOB, TBL3, H1-4, EXOSC10, MRPL57, HOXB6, TXNDC5, HNRNPUL1, DDX5, WBP11, PATL1, RPS19, CPEB2, TIA1, RNH1, TOP2A, SRSF5, DDX21, MYO18A, YAP1, C12orf43, DDX17, GTPBP4, COA6, TRMT10A, DDX18, SEC61B, HELZ, MYEF2, TUT4, BCLAF1, MTRF1, MRPL40, RBPMS, EIF5A, PNPT1, TPT1, CCAR1, DBT, RRP1, SF3B4, DDX31, UCHL5, RIMS1, ZNF579, ZC3H10, FIP1L1, ABCE1, RRP12, STXBP1, CPEB3, DCLRE1C, YTHDC1, DNM1, RPS8, PAICS, RPS18, EIF3A, MCRIP2, SRP54, PDCD11, RBM39, PRDX1, PPIB, COPG1, NUDT16L1, FAM32A, RSRC2, LUC7L3, MYO5A, DDX28, TENT5A, RPL37A, TENT4B, TDRD3, UBFD1, PCBP1, LRRC59, KPNA2, HNRNPK, CDC40, PRRC2C, LSM14B, PDLIM5, HTATSF1, CTNND1, SELENOH, CGN, MTPAP, GAR1, PTCD1, SNRNP40, HSPA9, PLEC, RBM34, ALDH18A1, KPNB1, ZCCHC7, DIAPH1, GRWD1, ROR2, S100A9, IGF2BP2, THUMPD1, WDR3, NDUFV3, RBM5, TMEM214, PURB, RBM26, RPL10, YTHDF2, FAM50A, TCOF1, PIN4, EIF1B, NMT1, NFX1, TFB2M, RPS23, WDR46, MACROH2A1, CPLX2, LARP1B, SF1, HDAC2, SNW1, GPATCH8, NOP9, PC, SORBS2, CDC42EP4, STIP1, PSMA4, PLA2G1B, PYM1, AGO2, TUT7, DAP3, DEK, DDX19A, MTDH, UTP15, SEC62, ZNF207, HNRNPR, CSTB, SMG1, EIF1, AIMP1, ELAPOR1, EIF4B, SF3B2, NELFE, FSCN1, BRD2, CLK3, TEFM, CNDP2, OTUD4, GEMIN5, NONO, MAPRE1, NSUN5, CCDC9, RBMS2, DCD, RBM45, REPIN1, GOT2, HSPE1, IPO5, PUF60, CDK13, FASTKD2, SRSF6, RBM33, MRPS28, EIF4G2, PRMT1, PPAN, SERBP1, PPID, MMAA, SURF6, PEG10, ABT1, ALDH6A1, DDX41, SARS2, EEF1A1, MRTO4, SRP72, EBP, ASCC3, MKRN2, RPSA, MRPL41, USP42, TRNAU1AP, DDX6, SAMSN1, HMGB1, TIAL1, NUSAP1, DHX57, NOLC1, ZC3H15, PPP1CC, HNRNPAB, SHFL, PCNP, RTF1, G3BP1, MAPT, RPL6, RCC2, PAFAH1B3, EIF4E, TRA2B, HNRNPF, CRNKL1, RPL18, RPL37, PPRC1, CANX, CEBPZ, ZC3H8, AFF4, GRSF1, ADARB2, UTP25, EPB41L2, RPS2, PA2G4, CCT4, NOC2L, RADX, MAGOHB, NKRF, RPS15A, ARHGEF1, SPTAN1, MRPL54, RPL13A, SNTB2, STX18, ELOA, SNRPD1, MRPL51, MEPCE, KYAT3, RPS19BP1, EPRS1, STX7, PTPN12, LSM2, MRPS24, PNO1, PTBP1, NOP58, SF3B1, RBFOX2, EIF5B, MDC1, RTN4, XRN1, A1CF, DDX51, IMP3, TNRC6B, RPS21, DDX24, MRPS7, EIF4A1, YTHDF1, IMMT, RBM3, PSMD4, PCSK9, RBM10, NAP1L4, GNL3, MBNL3, RBM25, S100A4, ANKHD1, RPL8, NAP1L1, DUS3L, ATP2A2, UBAP2L, AKAP8, MATR3, EIF2S2, FASTKD1, DNAJA1, NOL11, SAMD4B, P2RX7, EIF4G3, LRRC47, CCDC43, PHF6, ACAA2, BTF3, BICC1, ZFC3H1, CPNE3, SMNDC1, PURG, NDRG4, ACIN1, CASC3, MAP2, ATXN2L, ADD1, MEX3B, HEATR6, H4C13, LLPH, HSPA5, RNPS1, ERH, BCCIP, NOC4L, GRN, KHSRP, PUS7, CS, DARS2, JUN, LMF2, NKTR, HNRNPC, ZRANB2, GSPT2, GRB2, YTHDC2, RBMX, BLTP2, SRSF9, EIF1AX, DNAJC1, C2orf15, H4C4, RPL35A, SUPT16H, RTCA, MAT1A, SCAF4, GAS2, DHX15, YWHAE, ATP1A1, DBNL, LSM8, UTP11, RPGR, CTTN, KHDRBS3, NOVA1, ALDOC, RPL23, SPATS2, SAMD4A, KNOP1, ELAVL2, CDKN2A, NOP56, MRPS21, GNL2, RRP9, DUSP14, MRPL16, RBM22, UBE2N, PPHLN1, ADARB1, API5, ZCCHC17, HNRNPA2B1, ZNFX1, NTPCR, PARK7, CPSF7, RPS16, SUCO, CSTF1, RBM28, RPL35, TRIM28, SLBP, YWHAG, SF3A2, DLD, ANXA11, HNRNPUL2, RPL14, ELAC2, PTDSS1, LAS1L, ADK, RPF1, DHX16, MRPL20, NOC3L, FNDC3A, RBMS3, DNAJB12, RPL15, CEP43, GSPT1, SNRPB, DHX36, MAP4, MTCL1, USP10, PKM, HEATR1, RBM15, H4C5, SRPK2, SNU13, PTCD3, DYNC1H1, ZC3H7A, LBR, ILF3, REXO4, PRPF8, MRPL43, NMD3, LASP1, DCN, NGDN, HMGA1, KRT18, MYH14, RPL24, MTREX, FEN1, CTNNA1, PHGDH, RPF2, SNRPA1, SNTB1, ARL6IP4, FUBP3, RPL13, RRS1, FTSJ3, SNRPD2, PRPF38A, DDX46, IFIT2, STRAP, GDI2, TARDBP, DST, IFIT5, FAU, MAP1B, CCT6A, YBX1, PDS5A, BST2, TAGLN2, SCAMP2, RIF1, HNRNPH1, ANP32A, CNN1, GPATCH4, YBX3, MSI2, SNRNP70, RPS27A, SF3B6, HNRNPM, ISG20L2, H4C1, VCP, TCEA1, NCOA5, DARS1, MRPL1, ELAVL3, SEC23IP, RPP25L, PNISR, FXR1, CPSF6, NOL6, SRRM1, RSL1D1, HSPB1, RRP8, ARF1, RIDA, RWDD4, SCG3, ZNF326, KRR1, EIF3B, RTCB, CCDC9B, MRPL10, SRPRB, LYAR, PPIE, PUM3, CLTC, STAU1, ZC3H4, HSP90B1, SECISBP2, VIL1, SRSF1, TMPO, RPL23A, UBAP2, H4C8, CADM1, SLC25A5, LTA4H, RPS7, MRPL44, RPS27L, EIF4E2, PARP1, RPS5, NARS1, RPL21, MBNL1, ZYX, DIMT1, NSRP1, NXF1, FN1, PRPF40A, FASTKD4, RBM12B, HMGB3, MEX3D, ZFP36L1, CD44, MTO1, DDX1, EIF4A3, CORO1A, GFM1, SPOUT1, RRP15, HADHB, PABPC1, DUSP9, SLC25A48, FYTTD1, ADD3, MRPS5, FUBP1, CAT, YARS2, MTIF2, XRCC5, TKT, PSMB1, RPS15, DYNC1I2, NPM3, POU5F1, RCC1L, ESRP2, ATP5F1A, TUFM, UTP18, NUDT21, CCDC124, MANF, TSLIG3B, MRPL19, CHCHD3, SF3A3, CCT2, RPS6, HSP90AB1, DHX38, AFDN, MRPL37, C1orf35, NAF1, RBM7, BRIX1, ABCF1, ARCN1, LDHB, ATP5F1B, WDR33, EBNA1BP2, RBM12, OASL, ZCCHC9, DKC1, NOL10, GTF2E2, DIDO1, PKN2, U2AF2, SND1, MRPS15, ESF1, MRPL42, DZIP3, ANXA2, MSN, SCAF8, GANAB, DDX10, NCBP3, NOA1, SLC3A2, DYNC1LI1, CPEB4, DCTN2, MAK16, PES1, TRUB1, AFP, ZNF385A, ATXN2, HNRNPA1L2, MDH2, TOP3B, MEX3A, SREK1, HNRNPA1, PPIF, STRBP, TNS1, DNAJC2, RPRD1B, PWP2, ZNF106, PAWR, SRSF2, DDX39B, TACO1, YLPM1, NAA50, PSPC1, COPB1, RPL10A, EIF3L, NIFK, EFTUD2, PUM1, PCBP2, GTPBP10, AGO1, TRIM71, CSRP1, IGF2BP3, PEBP1, RPL12, KTN1, CNOT12, HELZ2, CXXC5, PPIL4, MARF1, NSF, HARS2, EWSR1, MRPS31, RRP7A, LARP7, GOLGA4, NUCLEOLIN, SART1, DLAT, RPP25, TRMT6, PARN, ZC3H14, SNRNP200, SARNP, SUPT5H, SRRT, MRPS12, H1-5, MBNL2, EIF3D, SAP18, LARP1, IDH2, EIF5, HDLBP, RBBP5, H1-2, IGF2BP1, TFAM, DROSHA, ZC3HAV1, UTP3, TRAP1, BUD23, MAT2A, LARP4B, ZCRB1, DDX43, METTL16, ZFP36L2, SRP19, GNE, RPRD2, CSNK1E, CHD3, MYH9, CNOT9, HSP90AA1, DDX47, NDRG1, POP1, POLR1G, MRPL24, DDX52, TPR, KHDRBS1, YWHAZ, ISY1, HSPA8, SSRP1, MRPS11, CCT3, POLR2B, UPF1, ALYREF, EIF3H, ARPC1B, RPL30, RPN1, SNRPA, GP2, RBMX2, RBM38, CAPRIN1, H4C6, DCAF13, HSD17B10, RC3H1, LIN7C, POLDIP3, FADS2, EDC4, LSM4, LMNA, SRSF4, LUC7L, CAVIN1, HLTF, TRIM25, GLRX3, SDAD1, DBR1, PRKRA, SAFB2, CHD2, PSMC1, SUPT6H, PUS1, MRPL4, CSTF2, UTP14A, FBL, GGCT, FASN, DDX27, NOL8, RPS3, RBM23, XRCC6, RBM8A, SARS1, UBA1, SYNE1, HNRNPA3, PABPN1, FXR2, GPR161, LSM14A, MTHFSD, NOSIP, HDGF, SART3, MRPS23, CCDC47, MKI67, AKAP1, TRMT2A, ANXA7, SUGP2, CHGA, SSR1, FKBP2, GMPR2, CHLSN, DHX29, EXOSC6, AKAP8L, UBQLN1, HMGB2, POLRMT, ACTN4, MTHFD1, ZNF768, CALD1, PRPF31, PRR3, MTERF1, BOP1, BASP1, MRPS35, LAMA2, NUP42, MACF1, STK10, EPS8L3, MGST1, SAFB, MAGOH, FMR1, TXN, MRPL34, SLC25A11, HSPD1, SNRPC, G3BP2, ETF1, RPL36A, SCAMP3, YWHAB, NUFIP2, LRP1, DNTTIP2, PCDHGA9, SUMO2, U2SURP, SPAG9, COL14A1, DNAJC21, SPTBN5, EIF4H, PRKAR2A, XRN2, FCF1, LUC7L2, DHCR7, UTP4, TPD52L2, EIF4ENIF1, TSFM, LEPR, PRPF38B, MRPL2, TPX2, CAST, DDX39A, UBE2I, DDX49, ELOF1, P4HB, APEX1, SECISBP2L, PAIP1, RPS9, FBRSL1, TCERG1, TRMT1, TSNAX, DYNC2H1, DDX54, ALG13, HMGN5, C1orf52, RPS20, NDUFS6, EML4, ZCCHC3, RBMXL1, FARSB, RPL4, DUSP11, TWF2, RPS24, HNRNPH3, RANBP2, URB1, DDX50, DHX9, SUPV3L1, PABPC4, PHF10, BZW1, RBM19, CHTOP, CKAP4, GCN1, GIGYF2, RBM20, STAU2, ANKRD17, RPL3, PCBP4, LSM1, PCBP3, MRPL9, PDIA4, MSI1, PRP4K, XIRP1, MAZ, TFRC, RPLP2, ZFP36, CALR, PTMA, FASTKD3, MRPL32, PATZ1, RPL11, MRPS10, RAN, EIF2S1, CNN2, PURA, TMA16, PUM2, R3HDM1, SNRPF, H4C2, TBCA, MPHOSPH10, PTBP2, ERI3, RBM27, RRP1B, PDCD6IP, FLNB, RPL27A, HNRNPD, RAVER1, ASS1, EIF3E, DDX42, EEF1G, DDX56, RPL38, DDX60L, GTF2F1, H1-10, NOM1, TECR, TRUB2, ZC3H13, NPM1, DHX30, SAP30BP, NKAP, RPL32, ZNF638, TSR1, ERAL1, DDX3X, HABP4, PSIP1, IBA57, CISD2, URB2, CHMP4B, AHNAK, APOBEC3C, RPS13, FASTKD5, PTRH1, MARK2, EPB41, SRP14, KMT2C, IREB2, XPO5, RPUSD2, AARS1, TAGLN, MRPL21, CAND1, SLIRP, GTPBP1, MRPS9, CPSF4, CNOT1, FAM120C, MRPL28, PSMC2, S100A16, SEC61A1, DMGDH, SSB, MECP2, RTRAF, NOP53, SORBS1, CRYAB, RNF10, MKRN3, TNRC6A, SERPINH1, PRRC2A, TOP1, SUB1, HNRNPL, TARS1, MRPL27, FAM120A, CARHSP1, NSFL1C, PNN, RBM24, ZCCHC24, SPTBN1, ELAVL1, KDM5A, RPS25, CSTF3, LARP4, PPIG, H1-3, ALKBH5, NSA2, HNRNPDL, RBM6, UBE2L3, NCBP2, AHCYL2, RPL19, NIP7, DHX34, RBBP6, ALDOA, RPS4X, TES, TSLIG3A, MRPL11, HUWE1, RPS11, BUD13, NAA15, SRFBP1, NOL12, VIRMA, EIF4G1, OLA1, DDX23, FLNA, CNN3, RPS10, TRMT10C, MRPS26, MRPS18C, HNRNPLL, EEF2, OGN, FRG1, PELP1, PEF1, FLYWCH2, TAF15, MRPL15, SCAF11, SLTM, LSM3, TNPO1, EIF2AK2, PRRC2B, RARS2, ENSA, CLNS1A, LGALS3, RBMS1, RBM15B, LIMA1, LIN28B, SRSF3, IPO4, NDRG2, RPL7, SSBP1, GNL3L, SPATS2L, RPS12, ATP5F1C, WDR6, MAP3K20, WDR36, NGRN, LGALS1, H1-0, ADAR, RPL18A, ILF2, MCAT, CCDC86, RBM14, MRPS30, BMS1, MFAP1, TRMT1L, EIF2D, SRSF7, PTPN1, RP9, RPLP0, RPL31, SYF2, TRIP6, PRPF6, NOP14, RPUSD3, EXOSC9, UBE2M, EIF3G, PDIA2, UPF3B, RACK1, KIF1C, PHF3, ZC3H18, RAMAC, NUCKS1, NOL7, MRPS18A, TBL2, DBI, RPP30, FNDC3B, RPL26, WDR43, TASOR, ACO2, UNK, IDH1, SRPK1, NCBP1, ST13, MRPL14, DUT, MRM3, CHERP, RPL36, NOVA2, RPL22, ARHGEF2, SUCLG1, MRPL13, ACO1, EIF3J, CCDC59, TCF20, AQR, HOOK1, CELF2, SF3A1, AATF, GSTP1, TRA2A, AKAP17A, R3HDM2, RAVER2, ACAT1, SRRM2, FARSA, ZFR, TCP1, PCDH20, BAZ1B
Column: Table1.XLSX-S15-Supplementary_Table_15_CERES_score_of_1341_RNA-binding_proteins_in_47_colon_cancer_cell_lines; Table1.XLSX-S16-Supplementary_Table_16_CERES_score_of_1341_RNA-binding_proteins_in_10_rectal_cancer_cell_lines
Caption: Click here for additional data file

Genes (43): SNU13, DIMT1, TRMT6, DKC1, MYBBP1A, WDR3, GNL3, DDX17, UTP18, UTP14A, GTPBP4, NVL, LARP7, GNL3L, BUD23, EIF4B, XRN2, MPHOSPH10, FCF1, HEATR1, EMG1, TBL3, PES1, RBM28, WDR43, IFI16, NSUN2, FKBP9, RBM12, RRP8, GAR1, AATF, NOP2, FKBP1A, RRP7A, NOP56, FBL, NOP58, SBDS, GNL2, PHGDH, XRN1, NAT10
Column: Table1.XLSX-S17-Supplementary_Table_17_Total_interactions_between_colon_cancer_candidate_genes_and_RBPs_and_Driver_Cancer_Genes
Caption: Click here for additional data file

Genes (131): NSUN5, TGFBR1, DDX5, NOP56, HNRNPC, THUMPD1, H1-10, HNRNPU, TSC2, IMP4, XRN2, NOL10, FBXO11, HNRNPA1, EBNA1BP2, ABCE1, UTP18, NSUN2, BOP1, HNRNPK, ALG13, ELAVL1, SRSF3, SF3B1, RYR2, RRS1, MTOR, PPIB, DDX18, PFN1, NEURL4, XPO1, CPNE1, TGFBR2, CPSF4, PEBP1, NOP2, PNO1, TGM1, GRHPR, DKC1, DHX9, TMA16, PRPF8, TSC1, NXF1, RPL11, SNU13, NAA50, RPS3, HNRNPM, RPS14, RBM19, SFPQ, NOP14, RYR1, GIGYF2, PPAN, AGO1, RBM28, FBL, FKBP1A, RRP9, HNRNPL, UTP15, DDX51, UTP4, PPIA, RPL12, TSR1, PDCD2L, ATXN1, SNRNP200, PRPF31, RPS6, FKBP4, ATXN3, TCOF1, NIPA2, HNRNPA3, PWP2, PRPF3, FKBP3, SRSF1, BUD23, SRSF6, RPS2, KLF6, HSPE1, IMP3, EIF3A, FKBP2, PUS1, SNRPA, RPS13, ACVR1B, GNL3, GAR1, ACVR1, NPM1, NCBP1, TCP1, NHP2, RRP12, LYAR, FMR1, WDR75, NAT10, NFATC2, RIOK2, BRIX1, NOLC1, MRPL42, DDX21, RHEB, SF3B2, CRNKL1, NUCLEOLIN, RPL10, NOL6, HERC2, RPL5, RBMX, RPL26, RPTOR, F11R, TPR, EFTUD2, BMS1, RRP36, NOP58
Column: Table1.XLSX-S17-Unnamed_2
Caption: Click here for additional data file

Genes (9): MPHOSPH10, CCT2, EMG1, CSE1L, IPO7, CLTC, LSM6, PPIF, NSA2
Column: Table1.XLSX-S18-Supplementary_Table_18_Total_interactions_between_rectal_cancer_candidate_genes_and_RBPs_and_Driver_Cancer_Genes
Caption: Click here for additional data file

Genes (139): RPS24, METTL8, ZC3H13, NSUN5, SDAD1, UTP18, RBM28, DIS3, PWP2, NKTR, UTP4, CHCHD1, PPIA, SNU13, THUMPD1, APC, NVL, TASOR, BMS1, RPS14, MRM3, ALKBH5, WDR75, RIOK2, UTP15, CARS1, METTL3, NOP14, IMP4, SERBP1, SRP54, RPS17, UTP23, BOP1, RPS19, FBL, NOL11, EXOSC2, TSR1, RBMX2, IFI16, NHP2, XRN2, IL7R, ARHGAP26, WDR43, ZNF768, NME1, ZNF106, RPS28, CMTR2, XPO1, SUMO2, PPIL4, RPS10, RPL26, DNAJC21, WIF1, RRP7A, RBM19, PPIAL4G, TNPO1, UTP14A, PSMA4, NOP2, RPL11, GNL3L, FTSJ3, RPSA, NGDN, RPF2, GTPBP4, KNL1, BUD23, PNO1, NOP56, GATA1, SBDS, KPNB1, DDX51, TRMT2A, GAR1, IMP3, NSUN2, KPNA2, RPS21, HIVEP1, ABCE1, HEATR1, KRAS, RPL5, RPS7, TCOF1, NPM1, LEMD3, XRN1, RPS27, PARN, NAT10, PPIG, GNL2, DKC1, METTL14, TBL3, SPOUT1, RRP8, UBE2I, PPIE, MCRIP2, CDC73, DZIP3, ELOC, NOP58, TRMT10A, PRKDC, NOL6, NMD3, WDR3, FCF1, EMG1, CSE1L, TFB1M, HABP4, DDX21, PES1, NIP7, XPO4, MRM1, PPIB, RRP9, RRP12, RPS26, ZCCHC8, RPL35A, RPL27, RRS1, CCT3, NOC4L, LSM4
Column: Table1.XLSX-S18-Unnamed_2
Caption: Click here for additional data file

Paper: PMC10293682 (part 4 of 4)
